Paper: PMC10299293
Source: Rummagene, which extracts columns of genes from supplementary tables. Genes are given as human symbols even where the study used another organism, and not in the table's order.

Column: ijms-24-10243.pdf-0-EXT1
Genes (13): EXT2, GLCE, HPSE, HS2ST1, HS3ST1, HS3ST2, HS6ST1, HS6ST2, HS6ST3, NDST1, NDST2, SULF1, SULF2
